Paper: PMC12729067
Source: Rummagene, which extracts columns of genes from supplementary tables. Genes are given as human symbols even where the study used another organism, and not in the table's order.

Column: 13287_2025_4803_MOESM9_ESM.docx-7-Gene_Symbol
Genes (6): CDKN1A CDKN1B E2F4 GAPDH RB1 RBL2
